Source: Rummagene, which extracts columns of genes from supplementary tables. Genes are given as human symbols even where the study used another organism, and not in the table's order.

Genes (82): ADAP1, ADHFE1, AKR1E2, ALOX12B, AMMECR1L, ANKRD7, BSN, CD4, CD8A, CIITA, CRTAM, CST7, CTSB, DIABLO, DNPEP, EIPR1, ENPP5, EOMES, FKBP11, FMN1, FXYD2, G6PD, GABARAPL1, GALNT3, GNGT2, GRPR, GZMB, HRAS, IGFBP6, IL6ST, IL7, IRS2, ITM2C, IVD, KAZN, KCTD19, KLC2, KLF16, KLF7, KLHL23, KLRD1, LAG3, LAMB3, LSM5, MAPK10, MATK, ME3, MTHFD1, NHLRC4, NR4A1, NT5E, NUDT6, PALM2AKAP2, PIK3CD, POGLUT3, PPP2R2B, PTCH1, RAB11FIP3, RAB2A, RBM12B, RESF1, SCD5, SEPTIN10, SIPA1, SLC25A25, SLC27A3, SOBP, SPART, STYK1, TBXAS1, TCEA1, TERT, TFAP2E, TIGIT, TNIP3, TST, VASH2, XRCC1, YBX3, ZNF165, ZNF326, ZNF514
Column: media-2.xlsx-Table_S3-Unnamed_1
Caption: patients and multimodal snATAC-/snRNA-seq on samples from 11 RA patients and 1 OA patient (**Supplementary Table 1**)

Genes (5): CD2, CTSB, LSP1, RAD51B, RBPJ
Column: media-2.xlsx-Table_S5-Unnamed_5
Caption: patients and multimodal snATAC-/snRNA-seq on samples from 11 RA patients and 1 OA patient (**Supplementary Table 1**)

Paper: PMC10104143
